Paper: PMC6977614
Gene lists read by software from the paper's tables and supplementary files (Rummagene). Names were converted to human gene symbols, whatever the organism studied; row order is not kept.

Column: medscimonit-26-e919460.nxml--Gene_symbol
Caption: The Cancer Genome Atlas (TCGA) SpliceSeq. Ninety-seven events that included 89 genes were screened (**Table 1**)  Genes with a percent spliced in index (PSI) rate of >2.5 times the alternative splicing events differently in gastric cancer samplesMAGI2HOXC4CLEC3ACKMT2CLUALDH1L1TGFBR3KCNN2COLEC11ZMAT1ISLRARHGAP28EPS8L1SH3KBP1PKIBFAM214BANKMY1CNGB1ZNF707APOLD1PLCD4RUVBL2LDLRAD4SLC25A16SORBS1CDYLCASQ1COL6A3HOXC6IL20RBARHGEF4AK5CCL14LRRC32PLEKHG5HDAC9VPS9D1HOXA10SUOXPDLIM7OSBPL1ATNCANGEL1STK33MYPNWNT2BRHBDL14-SepZNF667PPP1R1ACOL12A1SHROOM1SMAD6DYSFSH2B1DNMT3ANRG2LSP1TRAK1LAMB4KCNH5MLLT3KIF21AMICAL3CHN2TNS1TBC1D1GAS7SVILRTKNASTN2SPTBN1ARHGEF9FBLN2RARBPDE8BPAPSS2TRIM73TMEM151BVCLFAM72ACOL18A1GRIK2NTMRBM26KCNK9ADRA1ACAMKK2MARK3
Genes (88): ADRA1A, AK5, ALDH1L1, ANGEL1, ANKMY1, APOLD1, ARHGAP28, ARHGEF4, ARHGEF9, ASTN2, ATOSB, CAMKK2, CASQ1, CCL14, CDYL, CHN2, CKMT2, CLEC3A, CLU, CNGB1, COL12A1, COL18A1, COL6A3, COLEC11, DNMT3A, DYSF, EPS8L1, FBLN2, GAS7, GRIK2, HDAC9, HOXA10, HOXC4, HOXC6, IL20RB, ISLR, KCNH5, KCNK9, KCNN2, KIF21A, LAMB4, LDLRAD4, LRRC32, LSP1, MAGI2, MARK3, MICAL3, MLLT3, MYPN, NRG2, NTM, OSBPL1A, PAPSS2, PDE8B, PDLIM7, PKIB, PLCD4, PLEKHG5, PPP1R1A, RARB, RBM26, RHBDL1, RTKN, RUMY1, RUVBL2, SH2B1, SH3KBP1, SHROOM1, SLC25A16, SMAD6, SORBS1, SPTBN1, STK33, SUOX, SVIL, TBC1D1, TGFBR3, TMEM151B, TNC, TNS1, TRAK1, TRIM73, VCL, VPS9D1, WNT2B, ZMAT1, ZNF667, ZNF707
